Source: Rummagene, which extracts columns of genes from supplementary tables. Genes are given as human symbols even where the study used another organism, and not in the table's order.

Genes (7): RPS20 RPS21 RPS23 RPS24 RPS25 RPS26 RPS27
Column: BioProtoc-13-06-4632.pdf-0-Mouse

Paper: PMC10031526
